Paper: PMC9886283 (part 182 of 238)
Gene lists read by software from the paper's tables and supplementary files (Rummagene). Names were converted to human gene symbols, whatever the organism studied; row order is not kept.

Column: Table1.XLSX-target_module_dn_symbol-Unnamed_139
Caption: Click here for additional data file
Genes (2458): A2M AAGAB AAR2 AARS1 ABCB6 ABCC2 ABCE1 ABHD10 ABHD11 ABHD14A ABHD2 ABL1 ACAT1 ACBD3 ACD ACIN1 ACKR4 ACLY ACO2 ACOT9 ACOX3 ACP6 ACSBG1 ACSF2 ACTB ACTN1 ACTN3 ACTN4 ACTR2 ACVRL1 ADAM10 ADAM11 ADAM17 ADAM22 ADAM23 ADAM30 ADAMTS2 ADAMTSL4 ADAP2 ADCY6 ADCY7 ADD1 ADGRA2 ADGRA3 ADGRB2 ADGRE5 ADGRG6 ADGRL1 ADGRL3 ADH5 ADI1 ADM ADM2 ADORA1 ADORA3 ADSL AEBP1 AFAP1 AFG3L2 AFTPH AGBL5 AGPAT1 AGRN AIMP2 AJAP1 AK1 AK2 AK4 AK5 AKAP10 AKAP17A AKAP5 AKAP6 AKAP7 AKIP1 AKR1B10 AKR7A3 AKT1 ALDH2 ALDH3B1 ALDH3B2 ALDH6A1 ALDH9A1 ALDOB ALKBH1 ALMS1 ALOX15B ALPL AMBRA1 AMD1 AMDHD2 AMIGO2 AMOT AMPD1 ANAPC10 ANAPC15 ANGPTL2 ANKFY1 ANKH ANKLE2 ANKRD1 ANP32A ANP32B ANP32E ANXA1 ANXA10 ANXA11 ANXA2 ANXA4 ANXA5 ANXA7 ANXA9 AOC2 AOX1 AP1M2 AP2A2 AP2S1 AP3B2 AP3D1 AP3S1 AP5Z1 APAF1 APBA3 APBB1 APC2 API5 APOBR APOE APP APTX AQP9 ARAF ARAP3 AREG AREL1 ARF1 ARF3 ARF6 ARFGAP2 ARFIP2 ARHGAP1 ARHGAP17 ARHGAP26 ARHGAP44 ARHGDIA ARHGEF10 ARHGEF2 ARHGEF28 ARHGEF5 ARHGEF7 ARHGEF9 ARID3A ARIH2 ARL1 ARL6IP1 ARL6IP4 ARL6IP5 ARMC6 ARNT2 ARPC1A ARPC1B ARPC4 ARPC5L ARPP19 ARSD ART3 ASB7 ASCC3 ASF1B ASL ASMTL ASNSD1 ASTN1 ATAD2 ATAD5 ATF1 ATF3 ATF5 ATG101 ATG2B ATG4A ATG9A ATMIN ATP10D ATP13A2 ATP1B1 ATP1B3 ATP2A2 ATP5F1E ATP5MC2 ATP5ME ATP5PF ATP6AP1 ATP6V0D1 ATP6V0E2 ATP6V1D ATP7B ATXN1 ATXN10 AURKB AVPR1A AXL AZI2 B2M B3GNT3 B3GNT4 B4GALNT1 B4GAT1 BACE2 BACH2 BAG3 BAG5 BAG6 BAHD1 BANF1 BAP1 BASP1 BATF3 BAX BAZ1A BAZ2A BAZ2B BBS4 BCAS2 BCL7A BCS1L BDH1 BDH2 BECN1 BET1L BFAR BFSP1 BICD1 BID BIRC5 BLCAP BLM BLMH BLVRA BLVRB BMI1 BMP4 BNC2 BNIP3 BNIP3L BOP1 BPTF BRCA1 BRD9 BRF1 BRINP3 BRIP1 BRWD1 BST2 BTG2 BTG3 BUB1B BUD31 BZW2 C10orf88 C11orf24 C14orf132 C1QBP C1orf216 C1orf50 C21orf91 C3orf18 CA2 CAB39L CACNA1C CACNA2D2 CACNB4 CACNG3 CACNG4 CACTIN CAD CALB2 CALCOCO1 CALML4 CALU CAMK2N1 CAMLG CAMP CAMSAP2 CAMTA2 CANT1 CAP1 CAPNS1 CAPZA1 CARF CARHSP1 CARMIL1 CARS1 CARS2 CASC3 CASD1 CASP4 CASP5 CASP7 CAST CAV2 CBFB CBLL1 CBR4 CBX1 CBX5 CC2D1A CCDC121 CCDC177 CCDC186 CCDC22 CCDC57 CCDC69 CCDC86 CCL16 CCL4 CCN4 CCN5 CCNA2 CCNB2 CCND1 CCND3 CCNG1 CCNT1 CCP110 CCPG1 CCR2 CCR4 CCRL2 CCT3 CCT4 CCT5 CCT7 CD1C CD1E CD320 CD37 CD40 CD44 CD5 CD55 CD59 CD81 CD84 CDC123 CDC14A CDC20 CDC23 CDC25A CDC25B CDC34 CDC42 CDC42EP2 CDC50A CDC6 CDC7 CDCA4 CDCA8 CDH2 CDH5 CDIP1 CDK2 CDK20 CDK2AP2 CDK4 CDK5R2 CDKN1B CDKN2AIP CDKN3 CDR2L CDS1 CDT1 CDV3 CELF3 CELSR1 CELSR2 CENPA CENPC CENPF CENPN CENPO CENPU CEP131 CEP164 CEP170 CEP250 CEP55 CEP68 CEPT1 CERS2 CFAP20 CFAP69 CFI CGGBP1 CHAC1 CHCHD2 CHD8 CHEK2 CHERP CHL1 CHMP2A CHMP4A CHPF CHSY1 CHUK CIB2 CIRBP CIT CITED2 CKAP2 CKAP4 CKMT2 CKS1B CKS2 CLASP2 CLCA4 CLCF1 CLCN3 CLCN7 CLDN5 CLEC4A CLIC1 CLIC3 CLIC4 CLIC5 CLMN CLN3 CLPTM1 CLTA CMA1 CMC2 CMKLR1 CMTM6 CNDP2 CNNM2 CNOT7 CNOT8 CNPY2 CNR2 CNTLN CNTN2 CNTNAP2 COA3 COA7 COASY COCH COG4 COL4A1 COL4A4 COL5A2 COL5A3 COL8A2 COLGALT1 COMMD3 COMMD4 COPB2 COPG1 COPS6 COPZ1 COPZ2 COQ2 COQ3 COQ4 CORO1C COTL1 COX5B COX6A1 COX6B1 COX6C CPD CPNE3 CPNE7 CRABP1 CRABP2 CRAT CREB3 CREBBP CREG1 CRHR1 CRISP2 CRK CRLF3 CRYL1 CS CSE1L CSF1R CSGALNACT1 CSK CSNK1A1 CSNK2A2 CSRNP3 CSRP1 CST3 CST6 CST7 CSTF2 CTBP1 CTF1 CTNND1 CTR9 CTSG CTSO CTSV CUL2 CUL9 CX3CR1 CXCL1 CXCL3 CXCL8 CYB561 CYB5R4 CYBA CYBB CYBC1 CYP19A1 CYP51A1 CYP7A1 DACH1 DAG1 DARS1 DAZAP1 DBF4B DBT DCAF16 DCAF8 DCK DCLK1 DCLK2 DCLRE1A DCPS DCTD DCTN4 DCX DDAH2 DDR1 DDT DDX1 DDX11 DDX24 DDX39A DDX43 DDX46 DDX49 DDX5 DDX60 DEF6 DENND2A DENND2B DENND4C DEPP1 DEPTOR DERA DET1 DGKG DHCR7 DHODH DHRS1 DHRS11 DHRS7 DHX38 DHX8 DHX9 DIDO1 DIPK1A DIS3 DKC1 DLD DLGAP1 DMAC2L DMXL2 DNAH17 DNAH7 DNAJA3 DNAJB5 DNAJB9 DNAJC10 DNAJC17 DNAJC28 DNAJC7 DNAJC8 DNM2 DNMT3A DNPH1 DNTTIP2 DOCK3 DOLK DPF1 DPF3 DPH2 DPM2 DPT DPYD DPYSL2 DRAP1 DRG2 DSC1 DSE DSN1 DTL DTWD1 DUS2 DUSP14 DYM DYNC1H1 DYNC1I2 DYNLL1 DYSF E2F5 EBNA1BP2 ECHS1 ECI2 ECSIT ECT2 EDA EDC3 EEF1A1 EEF1D EEIG1 EFCAB11 EFCAB14 EFNB1 EFR3B EFS EGF EGFR EHBP1 EIF1AX EIF1B EIF2S2 EIF3A EIF3F EIF3H EIF4A1 EIF4B EIF5A2 EIPR1 ELAVL1 ELAVL3 ELF2 ELK3 ELL2 ELMO1 ELOVL1 ELOVL6 EMC6 EMC8 EML1 EN1 ENDOG ENG ENO2 ENOPH1 ENPEP ENSA ENTREP3 EPB41L2 EPB41L4A EPHB1 EPHB2 EPHX1 EPRS1 EPS15 EPS8 EPS8L1 ERBB4 ERBIN ERCC6L ERI3 ERO1A ERO1B ERP29 ESD ESM1 ESRP1 ESYT1 ETFB ETS2 ETV3 ETV6 EXO1 EXOC5 EXOSC4 EXOSC8 EXT1 EYA2 F12 FABP5 FADD FADS2 FAF1 FAM110B FAM111A FAM117A FAM149B1 FAM162A FAM163A FAM168A FAM174C FAM53B FAM8A1 FANCI FARP1 FASTK FASTKD1 FAU FAXDC2 FBL FBN1 FBRS FBXL12 FBXL18 FBXO2 FBXO28 FBXO5 FBXW4 FCGR2C FCMR FCRL2 FDFT1 FEM1C FEN1 FERMT2 FES FEZF2 FFAR3 FGD2 FGF14 FGF5 FHL3 FHOD3 FIBP FIG4 FILIP1L FKBP1A FKBP3 FKBP4 FLI1 FLOT2 FLT3LG FN1 FOXA1 FOXC2 FOXJ1 FOXN3 FOXRED2 FPR3 FRG1 FRK FRMPD1 FRMPD4 FRS3 FRYL FTL FUBP1 FUCA1 FUT1 FXN FXYD3 FXYD5 FZD1 FZD2 FZD3 FZD7 FZD9 G3BP1 GABBR1 GABRA1 GABRA2 GABRA4 GABRG3 GAGE1 GALC GALNT1 GALNT10 GALNT2 GALT GAN GANAB GAPVD1 GAS1 GATA6 GATD3 GBP2 GCC1 GCDH GCHFR GCK GCKR GDF15 GDI1 GEMIN2 GET1 GET3 GFOD1 GGA2 GGNBP2 GHITM GINS2 GIPC1 GIPC2 GJA5 GLB1 GLDC GLG1 GLRX GLRX5 GLS GLT8D1 GLYR1 GM2A GMEB1 GMEB2 GMNN GMPPA GMPS GNA11 GNAL GNAS GNB2 GNG13 GNG5 GNPDA1 GOLGA3 GOLPH3 GOLPH3L GOLT1B GOSR1 GPAA1 GPALPP1 GPATCH2 GPATCH2L GPATCH8 GPBP1L1 GPN3 GPR132 GPR22 GPR63 GPR87 GPRASP3 GPX4 GRAP GRB10 GRHL2 GRIA4 GRIK1 GRM1 GRN GRSF1 GRWD1 GSDMD GSPT1 GSS GSTA1 GSTM2 GSTM5 GSTO1 GTF2E1 GTF2E2 GTF2F2 GTF2H5 GTF3C3 GTF3C5 GTPBP2 GTPBP4 GTPBP8 GUSB GYG2 H1-10 H2AX H2AZ1 H2BC5 HACD3 HADHB HAND2 HARS2 HAS2 HAT1 HAUS3 HAUS4 HBP1 HCFC1 HDAC2 HEATR1 HEATR3 HEG1 HERC3 HERC4 HES2 HEXB HGF HGSNAT HIBCH HIGD1B HIGD2A HINFP HIP1R HIPK3 HK1 HLA-DMB HLA-DOB HLA-DPA1 HLA-DQB2 HLCS HLTF HLX HMG20B HMGA1 HMGB1 HMGB2 HMGB3 HMGN2 HMGXB4 HMMR HNRNPA3 HNRNPF HNRNPH1 HNRNPM HNRNPUL1 HOMER3 HOOK1 HOXA2 HOXC13 HOXC8 HP1BP3 HPGDS HPR HPS1 HPSE2 HRAS HRH3 HS6ST1 HSD17B11 HSP90AA1 HSP90B1 HSPA14 HSPA1A HSPA8 HSPA9 HSPB3 HSPD1 HSPE1 HSPG2 HSPH1 HTATIP2 HTATSF1 HTR2A HTR2B HTT HYAL1 IARS1 IBTK ICMT IDI1 IDUA IER3 IFIH1 IFITM2 IFNAR1 IFRD2 IFT140 IFT20 IFT25 IFT52 IFT70A IGF1R IGFBP4 IGFBP7 IGSF1 IKZF3 IL10 IL12RB2 IL18R1 IL21R IL33R IL36R IL6ST IL7R ILF3 ILK ILRUN IMPA2 IMPDH2 INA INHBA INPP5K INTS8 IP6K2 IPO5 IPO7 IPO9 IQSEC3 IRX4 ISG15 ISOC2 IST1 ISYNA1 ITFG1 ITGA5 ITGA6 ITGA7 ITGAE ITGAM ITGAV ITGB1BP1 ITGB2 ITGB3BP ITGB5 ITPKC ITPR3 IVL JADE2 JCAD JCHAIN JHY JMJD1C JMJD6 JPT1 JUND KALRN KARS1 KAT2B KCNAB3 KCNC4 KCNIP2 KCNJ3 KCNJ4 KCNJ9 KCNK10 KCNK2 KCNMB1 KCNMB2 KCNMB3 KCNQ1 KCNQ2 KCNS3 KCNV1 KCTD14 KCTD17 KCTD20 KCTD7 KCTD9 KDELR3 KDM3B KDM6A KDM6B KDR KHDC4 KHDRBS1 KHNYN KIAA1549L KIF18A KIF18B KIF1B KIF20A KIF23 KIF2C KIFBP KIFC1 KIFC3 KIRREL1 KITLG KLF11 KLF2 KLF3 KLF8 KLHL25 KLHL26 KLK13 KLKB1 KLRD1 KLRF1 KLRG1 KNL1 KNTC1 KPNB1 KRAS KRCC1 KRT10 KRT18 KRT37 KRT6A KXD1 KYAT3 L2HGDH LAD1 LAMC2 LAMP1 LAPTM4B LARP1 LARP4 LASP1 LATS1 LBR LCMT2 LCOR LDB1 LDHA LDHB LGALS2 LGALS4 LGMN LHFPL6 LIG1 LIG3 LIMCH1 LIMS1 LIN37 LIPE LLGL1 LMAN1 LMAN2 LMBRD1 LMNB2 LOXL1 LPAR2 LPAR6 LPGAT1 LPP LRBA LRCH3 LRFN3 LRP10 LRP12 LRP2BP LRP3 LRP5 LRPAP1 LRRC14 LRRC40 LRRC49 LRRC59 LRRC8B LSM2 LSM3 LSM4 LSM5 LSM6 LTBP3 LUC7L3 LY6H LYPD3 LYRM1 LYRM4 MACF1 MACO1 MAD2L1 MAFF MAFG MAGED1 MAGI2 MAGOHB MALL MANEA MANF MAP1B MAP2K2 MAP2K3 MAP2K7 MAP3K4 MAP4K1 MAP7D1 MAPK1IP1L MAPK8IP2 MAPK8IP3 MAPKAPK2 MAPRE1 MAPRE3 MARCKSL1 MARK1 MARK3 MBD2 MBIP MBTPS1 MCFD2 MCM10 MCM6 MCM7 MCMBP MCTS1 ME1 MEAK7 MED1 MED12 MED13 MED16 MED21 MED23 MED24 MED9 MEF2D MEIS2 MELK MEPCE METAP2 METTL1 METTL13 METTL5 METTL9 MEX3C MFAP1 MFAP5 MFF MGAT1 MGAT2 MGST3 MIA3 MICALL1 MICU2 MIEF1 MIER2 MIF MILR1 MINK1 MIS18BP1 MITF MKRN2 MLANA MLEC MLF2 MLST8 MMACHC MMP2 MMP24 MMUT MN1 MOAP1 MOBP MOCOS MOCS1 MORF4L1 MOSPD1 MOSPD2 MOSPD3 MOXD1 MPC1 MPC2 MPDZ MPP2 MPPE1 MPRIP MPV17 MPZL1 MPZL2 MRAS MRFAP1L1 MRM3 MROH7 MRPL12 MRPL17 MRPL19 MRPL20 MRPL23 MRPL3 MRPL34 MRPL40 MRPL42 MRPL49 MRPL57 MRPS12 MRPS14 MRPS16 MRPS18B MRPS22 MRPS33 MRPS34 MRTFB MSH2 MT1E MTCH2 MTCL2 MTERF3 MTFR1 MTHFD2 MTIF2 MTNAP1 MTR MTSS2 MUC5B MXD4 MXRA7 MYBL2 MYBPC3 MYC MYCBP MYD88 MYL12B MYL6B MYOC MYOM1 MZB1 MZT2A NAA15 NAAA NACC2 NAGLU NAP1L1 NAPA NASP NBEA NBPF10 NCAN NCAPG NCAPG2 NCAPH NCAPH2 NCBP1 NCF4 NCOA3 NCOA6 NCOR1 NDC1 NDRG3 NDRG4 NDUFA1 NDUFA3 NDUFA9 NDUFB1 NDUFS8 NEB NECAP1 NECTIN1 NEIL1 NEIL3 NEK11 NELFB NELFCD NES NEUROD2 NF1 NFATC4 NFIC NFKBIA NHLH2 NHP2 NINL NIPSNAP1 NIPSNAP3B NISCH NIT1 NIT2 NKIRAS2 NKTR NME5 NME7 NMT2 NNT NOAZFP NOC2L NOC4L NOL9 NOLC1 NOP14 NOP16 NOP56 NOSIP NPAS3 NPC2 NPDC1 NPEPL1 NPM3 NPTX2 NPY NR1D2 NR2F2 NR2F6 NR4A3 NRAS NRBF2 NRDC NRDE2 NRGN NRIP1 NRIP2 NRP1 NRSN2 NSL1 NSUN3 NSUN5 NTHL1 NTRK2 NUBPL NUCB1 NUCLEOLIN NUDC NUDCD3 NUDT13 NUDT18 NUFIP1 NUMA1 NUP107 NUP188 NUP43 NUP54 NUP62 NUP85 NUP88 NUSAP1 NXPH4 NXT1 NXT2 OAZ1 OCEL1 OCRL OGG1 OIP5 OLFML2B OMD OPCML OPLAH OR10H3 ORAI3 ORC1 ORC2 ORM1 ORMDL2 OSBPL1A OSGEPL1 OXA1L OXCT1 OXLD1 OXSR1 P2RX1 P4HA1 P4HA2 PA2G4 PAAF1 PACC1 PACRG PACS1 PAF1 PAFAH1B3 PAICS PAK1IP1 PALLD PAOX PAPOLA PAPSS2 PARD3 PARL PARP11 PARP8 PASK PATZ1 PAX3 PBK PCBD1 PCBP4 PCCB PCDH12 PCDHA9 PCDHB11 PCDHB3 PCF11 PCGF2 PCIF1 PCK2 PCLAF PCLO PCM1 PCMT1 PCNA PCNX1 PCTP PCYOX1 PCYT1A PDCD1LG2 PDCD2 PDE3B PDE4A PDE5A PDE6B PDE6D PDGFA PDGFRA PDGFRL PDHX PDIA3 PDIA4 PDK4 PDLIM2 PDPK1 PDPN PDSS2 PDXK PDYN PDZRN4 PEF1 PELI1 PEX16 PEX26 PEX3 PEX5L PFAS PFKFB2 PFKL PFKM PFN1 PFN2 PGAM1 PGM5 PGRMC1 PHACTR4 PHB1 PHF11 PHF24 PHF8 PHGDH PHKA2 PHKG1 PHTF1 PHYHIP PIGK PIGL PIGO PIGT PIK3C2B PIK3C3 PIK3CA PILRA PIN1 PIN4 PIP4K2B PIP5K1A PIP5K1C PITPNB PITRM1 PKD1 PKD2 PKIA PKMYT1 PKN1 PKP2 PLA2G4A PLA2G4C PLA2G6 PLAAT3 PLCB1 PLCG1 PLCL1 PLEC PLEKHA2 PLEKHB2 PLEKHM1 PLIN3 PLK1 PLPBP PLSCR3 PLVAP PLXNA1 PLXNB2 PML PMM2 PNISR PNMA2 PNP PNPO POF1B POFUT1 POLA2 POLD1 POLD2 POLD4 POLDIP2 POLE2 POLE3 POLR2D POLR2L POLR3D POLR3G POLR3K POMGNT1 POMP PON2 POP5 POPDC2 POPDC3 POU3F3 PPA1 PPA2 PPARA PPARD PPCDC PPFIBP1 PPIA PPIE PPM1G PPM1H PPP1R10 PPP1R12A PPP1R13L PPP1R16B PPP1R2 PPP1R37 PPP1R8 PPP2R1A PPP2R1B PPP2R2A PPP2R3A PPP2R5A PPP2R5E PPP3CA PPP4R3A PPRC1 PRAF2 PRC1 PRCP PRDM1 PRDM2 PRDX1 PRDX2 PRDX3 PRDX4 PREP PRIM2 PRKAA1 PRKAA2 PRKAB2 PRKAG1 PRKAR2A PRKCSH PRKCZ PRKG1 PRKN PRKRA PRMT1 PRMT5 PRODH PRPF19 PRPF3 PRPF39 PRPF4 PRPS1 PRR13 PRRG2 PRSS8 PRUNE1 PRUNE2 PRX PSAP PSG2 PSMA3 PSMA4 PSMB10 PSMB5 PSMB6 PSMB7 PSMC4 PSMD14 PSMD4 PSMD8 PSMD9 PSME1 PSME2 PSME3 PSME3IP1 PSMG1 PSMG2 PSRC1 PTBP1 PTCD2 PTCH2 PTDSS1 PTER PTGES PTGES2 PTGES3 PTGIR PTGIS PTGS1 PTK2B PTOV1 PTP4A3 PTPN11 PTPN12 PTPRC PTPRCAP PTPRF PTPRM PTPRU PTTG1 PUF60 PUM1 PUS1 PUS3 PUS7 PWP1 PXDN PYCR3 R3HCC1L RAB11A RAB1A RAB23 RAB25 RAB28 RAB31 RAB33B RAB36 RAB3D RAB5A RAB5C RAB5IF RAB6B RACGAP1 RAD51 RAD51B RAD52 RAD54B RAD54L2 RADX RAF1 RALA RALGPS1 RALGPS2 RALY RALYL RAMP2 RAN RANBP6 RAPGEF3 RAPGEF4 RAPGEF5 RARG RARRES1 RASAL1 RASAL2 RASGRF1 RASL10A RASL12 RBBP7 RBBP8 RBL2 RBM10 RBM14 RBM23 RBM42 RBM47 RBM5 RBM8A RC3H2 RCC1 RCC1L RCN3 RDH11 RECK REEP4 REV3L REXO2 RFC2 RFC3 RGCC RGP1 RGS13 RGS16 RGS5 RHBDL1 RHOBTB1 RHOC RHOQ RHOT1 RHOT2 RIBC2 RIC3 RIGI RIMBP2 RIMS2 RIN3 RIPK4 RLIG1 RMI1 RMND5B RNASEH2A RND3 RNF123 RNF138 RNF19B RNF2 RNF220 RNF31 RNF6 RNGTT RNMT RNPEPL1 ROBO3 RPH3AL RPIA RPL12 RPL13 RPL13A RPL15 RPL18 RPL19 RPL22 RPL23A RPL24 RPL26L1 RPL27A RPL31 RPL32 RPL34 RPL35A RPL36 RPL36AL RPL37 RPL41 RPL6 RPN2 RPP30 RPRD2 RPRM RPS12 RPS13 RPS15A RPS16 RPS19 RPS20 RPS27 RPS27L RPS29 RPS4Y1 RPS6 RPS6KA1 RPS6KA2 RPSA RPUSD2 RRAGA RREB1 RRP1B RSAD1 RTCB RTN2 RTRAF RUFY1 RUNX1T1 RUVBL1 RYR3 S100A11 S100A5 S100PBP S1PR1 SAC3D1 SACM1L SACS SAE1 SAMD14 SAMD4A SAMM50 SAP30 SAR1A SAR1B SBSPON SCAF8 SCAMP3 SCAMP4 SCAMP5 SCAND1 SCARB1 SCARF1 SCMH1 SCML2 SCNN1D SCO2 SCRIB SCRN3 SDC1 SDF2 SDHB SDR39U1 SEC13 SEC14L5 SEC16A SEC23A SEC23IP SEC24C SEC31B SEC61A1 SEC61G SEH1L SEL1L SELENOP SELENOT SELENOW SEMA4C SEMA6A SEMA6B SERP1 SERPINB13 SERPINB2 SERPINB4 SERPINB7 SETD1B SETD2 SETD3 SF3A1 SF3B1 SF3B3 SF3B4 SFN SFXN3 SGCB SGF29 SGK2 SH2D3A SH3BP4 SH3BP5 SH3GLB1 SHB SHOC2 SIDT1 SIGIRR SIGLEC7 SIGLEC8 SIGMAR1 SIN3B SIRPA SIRT1 SIRT2 SIT1 SKA1 SKI SKIC2 SKIC8 SKP1 SKP2 SLAMF8 SLC11A2 SLC12A7 SLC16A10 SLC17A9 SLC19A1 SLC1A4 SLC1A5 SLC20A1 SLC22A5 SLC25A11 SLC25A13 SLC25A15 SLC25A17 SLC25A3 SLC25A5 SLC28A3 SLC29A2 SLC2A1 SLC2A11 SLC2A3 SLC2A6 SLC2A8 SLC31A1 SLC37A4 SLC38A1 SLC39A4 SLC39A6 SLC43A3 SLC48A1 SLC49A3 SLC4A2 SLC4A3 SLC4A7 SLC52A2 SLC61A1 SLC67A2 SLC6A12 SLC6A9 SLC7A1 SLC7A4 SLC7A8 SLC8A1 SLC8A2 SLC9A5 SLC9A7 SLC9A8 SLF2 SLFN12 SLIRP SLIT2 SLK SLPI SMAD2 SMAGP SMARCA5 SMARCC1 SMARCD3 SMARCE1 SMC2 SMC3 SMC4 SMG5 SMO SNAI2 SNAP23 SNAPC3 SNCAIP SND1 SNED1 SNRNP200 SNRPA SNRPB2 SNRPC SNRPD1 SNRPD3 SNRPF SNRPG SNRPN SNX11 SNX24 SOAT1 SOCS1 SOD1 SORCS3 SOS1 SPAG7 SPAG9 SPATA20 SPATA2L SPATS2 SPDL1 SPHK2 SPINK5 SPOCK3 SPRED2 SPRY1 SPRY2 SPRYD7 SPSB1 SPTAN1 SPTB SPTBN4 SQLE SQSTM1 SREK1IP1 SRI SRP54 SRPK1 SRPK2 SRPK3 SRPX SRRT SRSF1 SRSF11 SRSF3 SRSF7 SS18L1 SS18L2 SSB SSH3 SSNA1 SSR2 SSRP1 ST14 ST18 ST7 ST8SIA3 STAC STAG1 STARD3 STARD5 STARD7 STAT4 STC1 STEEP1 STK25 STMN1 STMN3 STMN4 STX10 STXBP1 STXBP2 STXBP5L SUCLG2 SUGP1 SUMO3 SUOX SUPT16H SUPT3H SUPT7L SUSD4 SYN1 SYNGR1 SYT5 SZT2 TAB2 TACC3 TADA3 TAF12 TAF13 TAF5 TAF6L TAF9B TARBP2 TARS2 TAS2R16 TASOR TATDN2 TAX1BP3 TBC1D16 TBC1D17 TBC1D22A TBC1D4 TBC1D8B TBCB TBCCD1 TBL1X TBP TBR1 TBX21 TBX5 TCEAL2 TCERG1 TCF12 TCF7L2 TCN2 TCP1 TCTN3 TDRKH TEAD3 TEDC2 TEF TEKT2 TELO2 TENM4 TENT4A TENT5C TEP1 TERF2IP TEX10 TEX30 TFAM TFB2M TFDP1 TFPI TFPI2 THADA THAP3 THEMIS2 THOP1 THRAP3 TIE1 TIMELESS TIMM23 TIMM9 TIMP1 TIMP4 TJP1 TK1 TKFC TLCD3A TLE1 TM4SF1 TM6SF1 TM9SF3 TMBIM1 TMBIM4 TMC6 TMCO1 TMCO6 TMED10 TMED2 TMED5 TMEFF1 TMEM106C TMEM11 TMEM121 TMEM127 TMEM135 TMEM140 TMEM14A TMEM160 TMEM168 TMEM185B TMEM222 TMEM242 TMEM255A TMEM35A TMEM38B TMEM45A TMEM50A TMEM51 TMEM53 TMEM59L TMEM80 TMEM8B TMEM97 TMEM9B TMF1 TMPO TMPRSS2 TMPRSS3 TMSB10 TMX1 TMX2 TNFAIP2 TNFRSF11A TNFRSF21 TNIP1 TNNT1 TNS2 TOB2 TOMM34 TOMM70 TOP2A TOP2B TOPBP1 TOPORS TP53BP1 TP53I11 TP73 TPI1 TPM1 TPP1 TPX2 TRA2B TRAF3IP2 TRAF5 TRAF6 TRAK2 TRAP1 TRAPPC10 TRAPPC13 TRAPPC2L TRAPPC3 TRAT1 TRDMT1 TRIAP1 TRIB1 TRIM2 TRIM23 TRIM28 TRIM3 TRIM38 TRIM46 TRIP10 TRIP12 TRIP6 TRMT112 TRNAU1AP TROAP TSC1 TSEN34 TSKS TSKU TSPAN1 TSPAN2 TSPAN32 TSPAN4 TSPAN6 TSPO TSPOAP1 TSR1 TTC1 TTC12 TTC28 TTC31 TTC38 TTC4 TTF2 TTK TTLL7 TUBA1A TUBA4A TUBA8 TUBB TUBB3 TUBG1 TUBGCP5 TULP3 TUT7 TWF2 TXK TXLNA TXLNG TXN TXNDC9 TXNRD1 TYMS TYROBP U2AF1 U2AF2 UAP1L1 UBA1 UBA6 UBAP2L UBB UBE2A UBE2B UBE2C UBE2D3 UBE2I UBE2M UBE2Q1 UBE2S UBE3C UBE4B UBL4A UBL5 UBN1 UBOX5 UBR2 UBTD1 UBXN2B UCHL3 UCK2 UCP2 UCP3 UFD1 UFM1 UGCG UGDH UGGT1 UGP2 UMPS UNC119B UNC5C UNG UPF3A UPP1 UQCC1 UQCRC1 UQCRH UQCRQ URM1 UROS USO1 USP1 USP14 USP15 USP22 USP27X USP32 USP33 USP48 USP49 USP7 UTP11 UTP20 UTP3 UXT VANGL1 VCAM1 VCL VCP VCPKMT VDAC2 VEGFA VEZF1 VIP VNN1 VOPP1 VPS26A VPS28 VPS33A VPS35L VPS4A VPS4B VPS8 VRK3 WARS1 WBP4 WDHD1 WDR1 WDR11 WDR12 WDR13 WDR43 WDR6 WDR74 WDR82 WHR1 WHRN WIPF2 WNT7A WRAP73 WSB2 XBP1 YARS1 YLPM1 YME1L1 YOD1 YRDC YTHDF3 YWHAQ YY1AP1 ZBED2 ZBTB11 ZBTB17 ZBTB22 ZBTB24 ZBTB6 ZC2HC1A ZC3H11A ZC3H12A ZC3H3 ZC3H7B ZCCHC2 ZDHHC4 ZDHHC6 ZER1 ZFHX3 ZFP64 ZFP69B ZFPM2 ZFR2 ZMIZ2 ZMPSTE24 ZNF106 ZNF112 ZNF117 ZNF14 ZNF140 ZNF143 ZNF146 ZNF165 ZNF174 ZNF180 ZNF195 ZNF200 ZNF202 ZNF212 ZNF225 ZNF234 ZNF253 ZNF254 ZNF277 ZNF3 ZNF304 ZNF331 ZNF350 ZNF354A ZNF385D ZNF391 ZNF415 ZNF426 ZNF428 ZNF440 ZNF444 ZNF451 ZNF484 ZNF550 ZNF571 ZNF593 ZNF623 ZNF629 ZNF652 ZNF654 ZNF668 ZNF672 ZNF675 ZNF696 ZNF711 ZNF750 ZNF75D ZNF768 ZNF813 ZNF83 ZNF839 ZNHIT3 ZNRD2 ZSCAN5A ZSCAN9 ZWINT
